Paper: PMC8976847
Gene lists read by software from the paper's tables and supplementary files (Rummagene). Names were converted to human gene symbols, whatever the organism studied; row order is not kept.

Column: 41420_2022_965_MOESM2_ESM.docx-0-Antibodies
Caption: the manufacturer’s protocol. The catalog numbers for all antibodies used were provided in Table **S2**  Table S2
Genes (5): MMP9, PTK2, MMP2, PCNA, SRSF1
